Gene lists read by software from the paper's tables and supplementary files (Rummagene). Names were converted to human gene symbols, whatever the organism studied; row order is not kept.

Genes (50): CFAP418, BBS4, CFAP410, CACNA2D4, CA4, CABP4, CDH3, BBIP1, BBS7, CEP164, ATF6, ABCA4, CAPN5, ACO2, ABCC6, CDH23, ADAM9, ACBD5, ADAMTS18, BBS5, ARL6, ARL13B, ARL2BP, CACNA1F, CC2D2A, CEP290, ADGRA3, AUH, C1QTNF5, BBS2, CEP78, BBS9, MTRFR, CPLANE1, BEST1, ATXN7, ADGRV1, BBS1, PCARE, ASRGL1, AFG3L2, AHI1, CEP41, ABHD12, ALMS1, C1GALT1C1, AIPL1, BBS12, BBS10, CDHR1
Column: 41525_2024_439_MOESM1_ESM.pdf-16-Ensembl; 41525_2024_439_MOESM1_ESM.pdf-16-Symbol

Genes (50): FSCN2, CYP4V2, ERCC6, FOXC1, CLRN1, CRX, GNAT1, GNAT2, COL11A1, FBXO41, FAM161A, CLN8, CNGB3, DHDDS, EYS, GRK1, CHM, COL2A1, CNNM4, GNB3, EFEMP1, CLN6, CNGA3, CISD2, CIB2, DHX38, GALNT7, DTHD1, GPR143, FLVCR1, CERKL, ELOVL4, GNB1, GRN, CYP1B1, DRAM2, CSPP1, FOXF2, CNGB1, EMC1, GDF6, CRB1, GNPTG, GRM6, COL9A1, CLN3, CLN5, FZD4, CHN1, CNGA1
Column: 41525_2024_439_MOESM1_ESM.pdf-17-ENSG00000173588

Genes (51): CLN6, CHM, CSPP1, ELOVL4, DRAM2, GALNT7, CRB1, FOXF2, CRX, EMC1, CLN5, GRK1, GNAT1, CISD2, FLVCR1, FSCN2, GDF6, CYP4V2, FZD4, GNB1, FBXO41, EFEMP1, CNGB3, DHDDS, CYP1B1, GRN, COL11A1, CLRN1, COL2A1, EYS, COL9A1, FAM161A, GPR179, CHN1, CNGA3, GNB3, CNGB1, CNGA1, CNNM4, CLN3, DTHD1, FOXC1, GNAT2, CLN8, DHX38, GNPTG, CIB2, GRM6, CERKL, ERCC6, GPR143
Column: 41525_2024_439_MOESM1_ESM.pdf-17-CEP83

Genes (47): INVS, KCNV2, IFT122, KIF11, GUCY2D, IFT27, KCTD7, LRAT, MKS1, HARS2, HARS1, JAG1, IMPDH1, MFSD8, IMPG1, KIAA1549, LRIT3, ITM2B, IFT172, KIF21A, GUCA1B, MKKS, LRP5, IFT80, HOXA1, LCA5, INPP5E, MAPKAPK3, IQCB1, IFT88, MFRP, HDAC4, KIZ, IFT43, KLHL7, KCNJ13, IFT140, IDH3B, IGFN1, MAK, MERTK, LZTFL1, IMPG2, HOXB1, MFN2, LTBP2, HMX1
Column: 41525_2024_439_MOESM1_ESM.pdf-18-ENSG00000048545

Genes (51): INPP5E, HOXA1, HDAC4, MKKS, IQCB1, GUCY2D, LRP5, LZTFL1, MT-ATP6, MFSD8, HOXB1, KCTD7, IFT27, IMPG2, KIF11, IFT122, HARS2, JAG1, MT-CO1, MERTK, LCA5, HARS1, KIZ, LRAT, IDH3B, HMX1, IKBKG, GUCA1B, LTBP2, MAK, INVS, MFRP, KIF21A, KCNV2, IFT140, IMPDH1, IFT43, IFT88, KLHL7, MKS1, MAPKAPK3, IFT80, IGFN1, IMPG1, ITM2B, MT-ATP8, LRIT3, KCNJ13, MFN2, KIAA1549, IFT172
Column: 41525_2024_439_MOESM1_ESM.pdf-18-GUCA1A

Genes (36): NPHP4, NXNL1, NR1D1, NYX, NEK2, PAX6, MVK, PDE6B, OPN1LW, MYOC, MTTP, PCDH15, NPHP1, OPA3, OPN1SW, PCYT1A, NFE2L2, PAX2, PANK2, NDP, OPA1, MYO7A, OFD1, NR2F1, NMNAT1, NEUROD1, PDE4DIP, MTPAP, PDE6A, OPTN, OCA2, NDUFS1, OTX2, OAT, NRL, NPHP3
Column: 41525_2024_439_MOESM1_ESM.pdf-19-ENSG00000198712

Genes (47): PCDH15, NR2E3, PDE6B, NR2F1, NFE2L2, MTTP, NDUFS1, OPN1SW, OPTN, MVK, MT-ND2, MTPAP, NXNL1, NDP, NRL, MT-CO3, OAT, NMNAT1, OCA2, MT-ND1, PAX2, MT-ND4, NR1D1, NEK2, NPHP4, OFD1, PCYT1A, OTX2, NPHP3, MT-ND5, OPN1MW, PANK2, OPA1, MT-ND3, MYOC, PAX6, MT-ND4L, OPN1LW, NYX, PDE6A, MYO7A, NPHP1, PDE4DIP, MT-ND6, MT-CYB, OPA3, NEUROD1
Column: 41525_2024_439_MOESM1_ESM.pdf-19-MT-CO2

Genes (50): PEX7, PDE6D, ROBO3, RIMS1, RDH5, PEX16, PLA2G5, RAD51B, PEX1, PRDM13, RGS9, PRPF4, PRPF8, PDE6H, PITX2, PEX10, RGS9BP, RDH12, PEX6, REEP6, PPEF1, PRCD, PRPF6, RCBTB1, PRPH2, PITPNM3, PPT1, RLBP1, PHYH, POC1B, PRPF31, RGR, PEX14, PEX2, PHOX2A, RBP4, RHO, PNPLA6, ROM1, PDE6G, PRPF3, POLG, PROM1, PEX19, RD3, PDZRN3, RAB28, PEX5, PDZD7, RAX2
Column: 41525_2024_439_MOESM1_ESM.pdf-20-ENSG00000095464

Genes (51): RD3, RBP4, POLG, PRDM13, RGS9, POC1B, PRPF6, PPEF1, PDZRN3, RCBTB1, PRCD, RHO, RAB28, PITX2, PEX2, PITPNM3, ROM1, PDE6G, PEX7, PEX1, RGR, REEP6, PRPH2, PEX16, RBP3, RGS9BP, PEX10, RAX2, PLA2G5, RLBP1, PRPF31, PDE6D, PRPF3, PEX6, PRPF4, ROBO3, PHYH, PNPLA6, RDH5, RAD51B, PEX5, PRPF8, RDH12, PROM1, PPT1, PDZD7, RIMS1, PDE6H, PEX14, PEX19, PHOX2A
Column: 41525_2024_439_MOESM1_ESM.pdf-20-PDE6C

Genes (34): SLC7A14, SLC24A1, SLC4A5, SRD5A3, SPG7, TTPA, SPATA7, TTC21B, TIMP3, TMEM67, SLC25A46, TREX1, SEMA4A, SLC45A2, SDCCAG8, TMEM126A, TRPM1, TMEM237, TPP1, TOPORS, TMEM231, TTC8, SPP2, TRIP12, TEAD1, TEK, SNRNP200, TRIM32, SMARCA2, TIMM8A, TTLL5, TSPAN12, SRY, TTC28
Column: 41525_2024_439_MOESM1_ESM.pdf-21-ENSG00000111961; 41525_2024_439_MOESM1_ESM.pdf-21-SASH1

Genes (11): RP2, RP1L1, SAG, RP9, RPE65, RS1, RPGRIP1, SALL4, RPL24, RPGRIP1L, RPGR
Column: 41525_2024_439_MOESM1_ESM.pdf-22-ENSG00000104237; 41525_2024_439_MOESM1_ESM.pdf-22-RP1

Genes (17): TYRP1, USH1G, USH1C, ZNF423, ZNF513, DYNC2I2, ZNF408, WHRN, USH2A, VPS13B, WDPCP, ZNF280C, VCAN, UNC119, WDR35, WFS1, WDR19
Column: 41525_2024_439_MOESM1_ESM.pdf-24-ENSG00000077498; 41525_2024_439_MOESM1_ESM.pdf-24-TYR

Paper: PMC11549414
